Paper: PMC7000380 (part 2 of 2)
Gene lists read by software from the paper's tables and supplementary files (Rummagene). Names were converted to human gene symbols, whatever the organism studied; row order is not kept.

Column: Table_4.XLSX-sheet1-Unnamed_4
Caption: cancer prognosis, Frequently occurred COME events (occurred in at least 3 distinct cancer types, **Supplementary Table S4**)  Click here for additional data file
Genes (1972): ABCA6, ABCB1, ABCB4, ABCC8, ACADL, ACAN, ACAP1, ACMSD, ACOXL, ACSS3, ACTA1, ACTL6B, ACTL8, ACTN2, ACTN3, ACY3, ADAM12, ADAM19, ADAM23, ADAMTS12, ADAMTS14, ADAMTS16, ADAMTS18, ADAMTS19, ADAMTS2, ADAMTS20, ADAMTS5, ADAMTSL1, ADAMTSL2, ADAP2, ADARB2, ADCY1, ADCY2, ADCY4, ADCY5, ADCY8, ADCYAP1, ADCYAP1R1, ADD2, ADORA3, ADRA1A, ADRA1D, ADRA2B, ADRA2C, ADRB1, AEBP1, AFAP1L2, AFF2, AGBL4, AGMAT, AGPAT3, AGTR1, AHSP, AJAP1, AK5, AKAP12, AKAP19, AKR1B1, ALDH1A2, ALDH1L1, ALDH3B2, ALK, ALKAL1, ALKAL2, ALOX15, ALOX15B, ALX1, ALX3, ALX4, AMMECR1L, AMPH, ANG, ANGPT4, ANGPTL2, ANK2, ANKRD22, ANKRD24, ANKRD34B, ANKRD34C, ANKRD45, ANKRD53, ANO2, ANO3, ANO5, ANO7, ANPEP, ANXA9, AOX1, APBB1IP, APCDD1, APCDD1L, APCS, APOBEC3C, APOBEC3D, APOBEC3G, APOL1, APOL6, APOM, ARHGAP20, ARHGAP22, ARHGAP24, ARHGAP32, ARHGAP4, ARHGDIB, ARHGDIG, ARHGEF35, ARHGEF38, ARHGEF9, ARL10, ARL9, ARMCX3, ARMCX6, ARRB1, ARSI, AS3MT, ASCL1, ASCL2, ASPG, ASPNAT, ASTL, ASTN1, ASTN2, ASXL3, ATCAY, ATG9B, ATP10A, ATP13A4, ATP13A5, ATP1B2, ATP6AP1, ATP7A, ATP8A2, ATRNL1, ATRX, AVPR1A, AZGP1, B3GALNT1, B3GAT1, B3GAT2, B3GNT7, B3GNT8, BAALC, BAIAP3, BARHL1, BARX1, BASP1, BATF3, BAZ2B, BBOX1, BCAS1, BCHE, BCL6B, BCL9L, BEND4, BEND6, BEX5, BGN, BHLHE22, BHLHE23, BICC1, BMAL2, BMP3, BMP6, BMP7, BMPER, BNC2, BNIPL, BOC, BOLA2, BRCC3, BRINP1, BRSK2, BST1, BSX, C10orf53, C10orf67, C10orf95, C11orf52, C11orf87, C12orf42, C12orf56, C14orf39, C15orf62, C19orf33, C1QL1, C1QL2, C1QTNF1, C1QTNF12, C1QTNF6, C1orf87, C1orf94, C2CD4B, C4BPA, C4BPB, C4orf51, C9orf78, CA10, CA3, CA4, CA7, CA8, CABCOCO1, CABP7, CACNA1A, CACNA1E, CACNA1G, CACNA1H, CACNA2D1, CACNA2D3, CACNB2, CACNG8, CADM2, CADPS, CALCA, CALCB, CALCR, CALD1, CALN1, CALY, CAMK4, CAMKK1, CAMKV, CAPS, CARD6, CARTPT, CAV2, CBLN1, CBLN4, CCDC120, CCDC13, CCDC198, CCDC22, CCDC71, CCDC8, CCDC80, CCDC81, CCDC9B, CCK, CCL11, CCL18, CCL22, CCL5, CCL8, CCNA1, CCNQ, CCRL2, CD1D, CD200, CD248, CD300E, CD300LG, CD302, CD33, CD34, CD40, CD53, CD5L, CD68, CD74, CD8A, CDC42EP5, CDC50B, CDH13, CDH23, CDH8, CDHR1, CDK15, CDK5R2, CDX2, CELF2, CELF4, CENPV, CETN2, CFAP107, CFAP144, CFB, CFI, CHODL, CHP2, CHRDL2, CHRM2, CHRNA4, CHRNA6, CHST10, CHST13, CHST2, CHST6, CHST8, CHST9, CIDEA, CIITA, CILP2, CIMAP1B, CKMT1A, CLCN5, CLDN10, CLDN11, CLDN4, CLDN6, CLDN8, CLDN9, CLEC11A, CLEC12B, CLEC2L, CLIC3, CLIP3, CLIP4, CLSTN2, CLVS1, CLVS2, CLXN, CMKLR1, CNIH3, CNN1, CNR1, CNRIP1, CNTN1, CNTN2, CNTN5, CNTNAP2, CNTNAP5, COCH, COL11A2, COL14A1, COL15A1, COL16A1, COL19A1, COL1A2, COL21A1, COL22A1, COL23A1, COL25A1, COL28A1, COL2A1, COL4A1, COL4A2, COL4A3, COL4A4, COL5A1, COL6A2, COL9A2, COLEC12, COMP, COPZ2, COX7B, CPA4, CPAMD8, CPEB1, CPNE2, CPNE5, CPNE8, CPT1C, CPVL, CPXM1, CPZ, CR1L, CRABP1, CRCT1, CRHR2, CRIP3, CRISPLD1, CRMP1, CRTAC1, CRYGN, CSDC2, CSF2, CSMD1, CSMD2, CSPG4, CST6, CTNNA2, CTNND1, CTNND2, CTXN2, CUX2, CWH43, CXCL12, CXCL5, CYBRD1, CYGB, CYP11B2, CYP26B1, CYP27A1, CYP4F11, CYP7B1, CYS1, CYTL1, CYYR1, DACT2, DAPP1, DBX1, DBX2, DCC, DCHS2, DCLK1, DDC, DDIT4L, DDX25, DEFB132, DENND2D, DGKG, DGKI, DGKZ, DGLUCY, DHX40, DIO1, DIPK1C, DIRAS2, DISP1, DKC1, DKK2, DKK3, DLEC1, DLEU7, DLK1, DLX1, DLX4, DLX5, DLX6, DMGDH, DMRT1, DMRT3, DMRTA2, DNAH10, DNAH11, DNAH9, DNAJA4, DNASE1L1, DNASE1L2, DNM3, DOCK3, DOCK8, DOK5, DOK6, DPM2, DPP10, DPP6, DPY19L2, DPYS, DPYSL4, DPYSL5, DRC2, DRC5, DRD1, DRD2, DRD4, DRD5, DSC3, DSCAM, DSCAML1, DUOX1, DUOXA1, DUSP26, DUSP9, DYDC1, DYDC2, DYNLT5, DYSF, DZIP1, EBF3, EBF4, EBP, ECE2, ECRG4, EDN3, EDNRB, EFEMP1, EFEMP2, EHF, EID3, EIF4E1B, EIF4E3, EIF5A2, ELAVL3, ELF3, ELMO3, ELN, ELOVL2, ELOVL4, ELSPBP1, EMCN, EMD, EMILIN2, EMILIN3, EMX2, EN1, EN2, ENPEP, EOLA1, EOLA2, EOMES, EPB41L3, EPHA10, EPHA5, EPHA6, EPHA7, EPHB6, EPHX3, EPO, EPS8L1, EPSTI1, ERBB4, ERC2, ESR2, ESRRG, EVPL, EVPLL, EVX2, EYA4, F2RL3, F8A1, FABP3, FADS2, FAIM2, FAM110B, FAM135B, FAM151A, FAM162B, FAM163A, FAM181B, FAM184B, FAM199X, FAM20A, FAM20C, FAM3A, FAM43B, FAM50A, FAM78A, FAM89A, FAT4, FBLL1, FBLN1, FBLN2, FBN2, FBXL7, FBXO17, FBXO39, FCER1A, FCRL1, FCRL4, FERMT1, FES, FEZ1, FEZF2, FFAR2, FGF10, FGF12, FGF14, FGF3, FGF5, FGF8, FGFBP1, FGFBP2, FIGLA, FLG2, FLI1, FLNA, FLRT2, FLT1, FLT3, FLT4, FMN2, FMR1, FNDC1, FOXB1, FOXC2, FOXD1, FOXD3, FOXD4L1, FOXF1, FOXF2, FOXG1, FOXI2, FOXI3, FOXL2, FOXP2, FREM2, FRG1, FRK, FRZB, FSD1, FSTL5, FTSJ1, FUNDC2, FXYD3, FXYD6, FZD10, FZD2, G0S2, G6PC2, G6PD, GAB3, GABBR2, GABRA1, GABRA2, GABRA4, GABRA5, GABRB2, GABRB3, GABRG1, GABRG2, GABRG3, GAD2, GAL3ST3, GAL3ST4, GALNT13, GALNT14, GALNT17, GALNT8, GALNTL6, GALR1, GALR2, GAP43, GAS1, GASK1A, GATA1, GATA3, GATA4, GATA5, GBX2, GCM2, GCNT3, GDF1, GDF10, GDF6, GDF7, GDI1, GFI1, GFRA1, GFRA2, GFRA3, GHSR, GIMAP5, GIPC3, GJA4, GJD2, GLB1L3, GLDC, GLI3, GLP1R, GLRA1, GLRA3, GLT1D1, GLT6D1, GLT8D2, GMFG, GNA11, GNA15, GNAI2, GNAL, GNB4, GNG11, GNG4, GPC5, GPKOW, GPR12, GPR132, GPR149, GPR150, GPR153, GPR158, GPR26, GPR27, GPR6, GPR83, GPR85, GPR87, GPT, GPX3, GPX7, GPX8, GRAMD2B, GRB7, GREM1, GRHL2, GRIA2, GRIA4, GRID1, GRID2, GRIK1, GRIK3, GRIN2A, GRIN2B, GRIN3A, GRM1, GRM2, GRM3, GRM6, GRM7, GRP, GRXCR1, GSC, GSC2, GSDMC, GSG1L, GSN, GSTM2, GSX1, GSX2, GUCY1A2, GULP1, GYPC, GZMB, H2AC11, H2AC14, H2AC25, H2BC11, H2BC14, H2BC18, H2BC3, H3C11, H3C12, H3C13, H3C3, H3C7, H3C8, H4C11, H4C12, H4C13, H4C4, H4C6, H4C9, HAAO, HAND1, HAND2, HAPLN4, HAS1, HAS2, HAS3, HAUS7, HAVCR2, HBE1, HBM, HBQ1, HCFC1, HCK, HCN1, HCN2, HDAC8, HDGFL3, HECW1, HECW2, HELT, HES3, HEYL, HFM1, HGD, HHIP, HHIPL1, HHIPL2, HIC1, HIVEP3, HLA-DRA, HLF, HLX, HMGB3, HMGCLL1, HMGCS2, HMSD, HMX2, HMX3, HNF1A, HOATZ, HOXA1, HOXA7, HOXA9, HOXB4, HOXB6, HOXB8, HOXC12, HOXC9, HOXD10, HOXD11, HOXD12, HOXD13, HOXD9, HPCA, HPDL, HPSE2, HRCT1, HRNR, HS3ST2, HS3ST3A1, HS3ST4, HS3ST6, HS6ST1, HS6ST3, HSD17B6, HSPA12B, HSPB2, HTR1A, HTR1B, HTR1E, HTR2C, HTR3A, HTR4, HTR5A, HTR6, HTR7, HTRA3, HUWE1, HYDIN, ID4, IDH3G, IDS, IGDCC3, IGF1, IGFBP4, IGFBP7, IGFBPL1, IGFL1, IGSF21, IGSF9B, IHH, IHO1, IKBKG, IKZF1, IL12RB1, IL17D, IL17RC, IL17REL, IL18, IL22RA1, IL32, IL36R, IL5RA, IL7R, INA, INHBB, INPP5J, INSC, INSM1, INSM2, INSRR, INSYN2A, INTS11, IQSEC1, IRAK1, IRAK3, IRF4, IRF7, IRF8, IRX1, IRX2, IRX4, IRX6, ISG20L2, ISL1, ISL2, ISLR2, ISYNA1, ITGA4, ITGA8, ITGA9, ITGB3, ITGB6, ITIH5, ITK, ITPRIPL1, IVL, IYD, IZUMO1, JAKMIP1, JAKMIP2, JAM2, JAM3, JHY, JPH2, JPH3, KANK4, KATNAL2, KAZN, KCNA1, KCNA3, KCNA4, KCNA5, KCNA7, KCNB1, KCNB2, KCNC1, KCNC2, KCNC3, KCND1, KCND2, KCNE1, KCNH2, KCNH7, KCNH8, KCNIP1, KCNJ12, KCNJ2, KCNJ3, KCNJ6, KCNK10, KCNK12, KCNK13, KCNK3, KCNK4, KCNK9, KCNMA1, KCNN2, KCNQ2, KCNQ3, KCNQ5, KCNS1, KCNS2, KCNV1, KCTD14, KCTD19, KCTD8, KDM2B, KHDRBS2, KIAA1614, KIAA1755, KIF17, KIF19, KIF1A, KIF26A, KIF5A, KIF5C, KIRREL1, KIT, KL, KLHL3, KLK1, KLK10, KLK9, KLKB1, KLRG2, KPRP, KRT15, KRT16, KRT8, KRT80, KRTAP10-12, KRTAP5-4, KRTAP8-1, KTN1, KY, L3MBTL4, LAGE3, LAIR1, LAMA1, LAMA2, LAMB2, LAMC2, LANCL3, LAYN, LCE2C, LCE3E, LCN2, LDB2, LDLRAD1, LDOC1, LGALS8, LGALS9, LHCGR, LHFPL3, LHX1, LHX2, LHX5, LHX6, LHX8, LILRA2, LILRA6, LIN28A, LIN28B, LIN7A, LINGO3, LIPH, LMOD1, LMX1A, LMX1B, LONRF2, LPAR3, LPP, LRAT, LRCH2, LRFN5, LRP4, LRRC24, LRRC32, LRRC34, LRRC3B, LRRC4, LRRC4B, LRRC4C, LRRK1, LRRN1, LRRN4, LRRTM1, LSAMP, LST1, LTB, LTC4S, LTF, LUZP2, LY6H, LY75, LYPD3, LYPD5, MADCAM1, MAFB, MAGED1, MAGI2, MAGT1, MAL, MAN1C1, MAP1A, MAP1B, MAP6, MAPK4, MARCO, MARVELD1, MATK, MCHR2, ME3, MED12L, MEF2C, MEGF10, MEGF11, MEI1, MEOX2, MFAP2, MFSD2B, MINAR1, MIXL1, MKX, MLNR, MMD2, MME, MMGT1, MMP14, MMP16, MMP17, MMP25, MNDA, MNX1, MOS, MOXD1, MPP1, MPP2, MPPED2, MPZ, MRGPRF, MS4A6A, MSC, MSMB, MT1A, MT1E, MT1G, MT1M, MT3, MTCP1, MTM1, MTMR1, MTMR7, MTNR1A, MTUS1, MUC1, MUC20, MUC5B, MXRA8, MYEF2, MYH11, MYH4, MYO3A, MYOCD, MYOD1, MYT1, NACAD, NALCN, NALF1, NAT1, NAT8, NCAM1, NCAM2, NCAN, NCCRP1, NCKAP5, NDRG2, NDRG4, NDUFB11, NDUFC2, NECAB1, NEFH, NEFL, NEFM, NELL1, NEUROD1, NEUROG1, NEUROG2, NGF, NHLH1, NHLRC4, NID1, NID2, NIPAL4, NKAIN2, NKAPL, NKD2, NKX2-1, NKX2-2, NKX2-3, NKX2-4, NKX2-6, NKX3-2, NKX6-1, NKX6-2, NLGN1, NLRP3, NMBR, NMUR1, NOL4, NOVA1, NPAS4, NPB, NPBWR1, NPHS1, NPHS2, NPPB, NPR3, NPTX1, NPTX2, NPY, NPY2R, NPY5R, NR1H4, NR2E1, NRCAM, NRIP3, NRN1, NRSN1, NRXN1, NSD1, NSDHL, NSG1, NT5C1A, NT5E, NTM, NTNG1, NTNG2, NTRK3, NTSR1, NUDT11, NWD1, NXPH1, NXPH2, NYNRIN, OAS2, ODAD1, ODAD2, ODAPH, OGDHL, OLIG1, OLIG3, ONECUT2, OPCML, OPRD1, OPRK1, OPRM1, OR10X1, OR1J4, OR1L3, OR2L13, OR2L3, OR2M7, OR2T2, OR2T3, OR2T6, OR4A15, OR4C12, OR4C3, OR4C6, OR4D5, OR51B4, OR51B6, OR51I1, OR52L1, OR52N2, OR56A3, OR5A1, OR5D16, OR5T1, OR6C4, OR8A1, OR8J3, OR9K2, OSR1, OTOP2, OTP, OTUD5, OXGR1, P2RX2, P2RX5, P2RY6, PABPC4L, PACSIN1, PADI3, PAGE4, PALM2AKAP2, PAM, PAMR1, PANX2, PAPPA2, PAQR9, PAX1, PAX3, PAX6, PAX7, PCDH10, PCDH20, PCDH8, PCDHA3, PCDHAC1, PCDHAC2, PCDHB1, PCDHB14, PCDHB15, PCDHB2, PCDHGA1, PCDHGA10, PCDHGA2, PCDHGA4, PCDHGA5, PCDHGA7, PCDHGB1, PCDHGB2, PCDHGB3, PCDHGB4, PCDHGB5, PCDHGB6, PCDHGB7, PCK1, PCLO, PCP4L1, PCSK1, PCSK1N, PCSK2, PDCD1LG2, PDE10A, PDE1C, PDE3A, PDE3B, PDE4B, PDE4D, PDE8B, PDGFD, PDGFRA, PDGFRB, PDIA3, PDLIM4, PDX1, PDYN, PDZD4, PDZRN3, PEAR1, PENK, PER3, PEX5L, PGK1, PGLYRP4, PHACTR3, PHF8, PHKA1, PHKG1, PHOX2A, PHYHIPL, PI3, PIK3CD, PIK3R6, PIP5K1B, PITX2, PITX3, PKHD1, PKHD1L1, PKIA, PKN1, PLA2G4D, PLA2G7, PLAAT4, PLAAT5, PLCD4, PLCXD3, PLD5, PLP2, PLTP, PLVAP, PLXDC1, PLXNA3, PLXNA4, PLXNC1, PNMA8A, PNPLA2, PODN, PODNL1, PODXL2, POM121L2, POMC, POPDC1, POPDC3, PORCN, POU2F2, POU3F1, POU3F3, POU4F1, POU4F2, POU4F3, PPFIA2, PPM1E, PPP1R14A, PPP1R16B, PPP1R3F, PPP2R2B, PPT2, PQBP1, PRAME, PRDM12, PRDM14, PRDM2, PRDM6, PRDM8, PRELP, PREX1, PREX2, PRICKLE3, PRKCB, PRKG1, PRLHR, PRLR, PRMT8, PROK2, PROZ, PRR15L, PRR16, PRR18, PRRG1, PRRG2, PRRX1, PRRX2, PRSS3, PRSS8, PRUNE2, PSD, PSG7, PSORS1C1, PTCH2, PTF1A, PTGDR, PTGER1, PTGER2, PTGFR, PTGIS, PTGS1, PTGS2, PTH2R, PTK6, PTN, PTPN22, PTPN5, PTPRM, PTPRN, PTPRO, PTPRQ, PTPRR, PTPRT, PTPRZ1, PTX3, PXDN, PXN, PYGM, PYGO1, PYHIN1, QPCT, QRFPR, RAB11FIP4, RAB17, RAB25, RAB39B, RABGAP1L, RAC2, RAC3, RAD51C, RALYL, RARRES1, RASAL3, RASGRF1, RASGRF2, RASGRP4, RASL10A, RASL11B, RASL12, RBM10, RBM20, RBP1, RBP4, RCSD1, RDH5, REG3G, RELN, REM1, RETREG1, RFX6, RGS17, RGS20, RGS22, RGS4, RGS6, RGS7, RGS7BP, RHBDL2, RHBG, RHCG, RIC3, RILP, RIMS2, RIMS4, RIN1, RIPPLY2, RNASE7, RNF157, RNF180, RNF182, RNF222, RNF39, ROBO1, ROBO3, ROR2, RORB, RP2, RPH3A, RPL10, RPL36A, RPRM, RPRML, RPS6KA1, RPS6KA2, RRAD, RSPO2, RSPO4, RTL5, RTL8A, RTL8B, RTL8C, RTN1, RTP4, RUNX1T1, RUSC1, RXFP3, RXRG, RYR1, RYR2, RYR3, S100A13, S100A14, S100A6, S100A7, S100A7A, S100A8, S100A9, S100P, S1PR1, SAA2, SALL1, SALL3, SARM1, SCARA5, SCARF2, SCEL, SCG3, SCGB2A1, SCGB3A1, SCN3B, SCN5A, SCNN1D, SCRN1, SCRT1, SDC2, SDK2, SEC16B, SEC31B, SELENBP1, SEMA4A, SEMA6D, SERP2, SERPINA1, SERPINA6, SERPINB3, SERPINB5, SEZ6L, SFMBT2, SFN, SFRP1, SFRP2, SFRP4, SFRP5, SGCZ, SH2D2A, SH3GL2, SH3GL3, SH3RF3, SHANK3, SHD, SHE, SHISA2, SHISA3, SHISA6, SHISA7, SHISA9, SHISAL2A, SHOX2, SHROOM4, SIGLEC12, SIGLEC5, SIGLEC7, SIM1, SIM2, SIRPA, SIRPG, SIX3, SIX6, SKAP1, SLAIN1, SLC10A2, SLC10A3, SLC10A4, SLC12A5, SLC13A1, SLC13A5, SLC14A2, SLC15A1, SLC16A12, SLC16A5, SLC17A1, SLC17A6, SLC17A9, SLC18A2, SLC18A3, SLC19A3, SLC22A16, SLC22A17, SLC22A3, SLC23A1, SLC24A4, SLC26A1, SLC26A4, SLC27A6, SLC28A1, SLC29A1, SLC2A14, SLC30A10, SLC32A1, SLC34A2, SLC35A2, SLC35F1, SLC35F3, SLC39A2, SLC39A5, SLC3A1, SLC43A3, SLC44A2, SLC45A4, SLC47A1, SLC49A3, SLC5A7, SLC5A8, SLC6A1, SLC6A11, SLC6A12, SLC6A13, SLC6A15, SLC6A17, SLC6A2, SLC6A20, SLC6A3, SLC6A5, SLC6A7, SLC7A4, SLC8A3, SLC9A3, SLC9A6, SLC9A7, SLC9A9, SLCO4C1, SLFN11, SLIT1, SLIT2, SLIT3, SLITRK1, SLITRK3, SLITRK4, SLITRK5, SLITRK6, SMIM43, SMO, SMOC2, SNAI2, SNAP25, SNAP91, SNCA, SNCAIP, SNCB, SNTG1, SNTG2, SNX31, SNX32, SOD3, SORCS1, SORCS2, SORCS3, SOX1, SOX11, SOX14, SOX17, SOX21, SOX7, SP140L, SPACA5, SPANXN1, SPARC, SPATA12, SPATS1, SPDEF, SPEG, SPHKAP, SPIB, SPIN4, SPINK2, SPRR1B, SPRR2D, SPRR2F, SPRR2G, SPRR3, SPSB4, SPTA1, SRC, SRD5A2, SRGN, SRPK3, SRRM4, SSPN, SSR4, SST, SSTR1, SSTR2, SSTR4, SSTR5, ST6GAL1, ST6GAL2, ST6GALNAC1, ST6GALNAC3, ST6GALNAC5, ST8SIA1, ST8SIA2, ST8SIA3, ST8SIA4, ST8SIA5, ST8SIA6, STAC, STAC2, STAP2, STARD13, STEAP1B, STING1, STK32B, STK33, STMN4, STX1B, STXBP5L, STXBP6, SULT2B1, SULT4A1, SUSD1, SUSD5, SUV39H1, SV2A, SV2B, SV2C, SVEP1, SVOP, SYCP2L, SYN2, SYN3, SYNE1, SYNGR2, SYNPR, SYP, SYPL2, SYT1, SYT10, SYT15, SYT3, SYT6, SYT9, SYTL1, TAC1, TACR1, TACR3, TACSTD2, TAF9B, TAFA4, TAFA5, TAGLN3, TAMALIN, TBC1D25, TBX18, TBX2, TBX20, TBX21, TBX5, TBXT, TCEAL6, TCERG1L, TCF15, TCF4, TCL1A, TCL1B, TCN1, TDRD10, TDRD5, TEAD3, TEKT1, TEKT2, TEX15, TFE3, TFPI2, TGFB1I1, TGFBR1, THBD, THBS3, THBS4, THSD7A, TIAM1, TIGD5, TIMM8A, TLCD3B, TLK2, TLX1, TLX2, TLX3, TM4SF5, TM6SF1, TM6SF2, TMEFF1, TMEFF2, TMEM108, TMEM119, TMEM121, TMEM130, TMEM132C, TMEM132D, TMEM132E, TMEM151B, TMEM163, TMEM176A, TMEM176B, TMEM179, TMEM184A, TMEM187, TMEM196, TMEM215, TMEM216, TMEM220, TMEM229A, TMEM233, TMEM72, TMEM74, TMEM98, TMLHE, TMPRSS13, TMSB15A, TNFRSF10D, TNFRSF13C, TNFRSF8, TNFRSF9, TNFSF11, TOX, TOX2, TOX3, TPM1, TPM2, TPPP3, TRANK1, TRH, TRHDE, TRIL, TRIM15, TRIM17, TRIM29, TRIM58, TRIM67, TRIM71, TRPA1, TRPC4, TRPC6, TRPV2, TRPV6, TSHZ3, TSPAN11, TSPYL2, TSPYL5, TSSK6, TTBK1, TTC28, TTC9B, TTYH1, TUBB2B, TUBB6, TWIST1, UBE2QL1, UBL4A, UCHL1, UCP1, UGT8, UNC13A, UNC5A, UNC5C, UNC5D, UNC80, UNCX, UTF1, VANGL2, VASH1, VAT1L, VAV1, VAV3, VAX1, VBP1, VCAN, VEGFC, VENTX, VGLL2, VGLL3, VIM, VIPR2, VPREB1, VSTM2A, VSTM2B, VSX1, VTCN1, VWA3A, VWC2, VWCE, WASF3, WDR13, WDR17, WDR45, WDR72, WDR86, WFDC1, WIF1, WNK2, WNK3, WNK4, WNT1, WNT16, WNT2, WNT3, WNT3A, WNT7A, WNT9A, WNT9B, WRN, WSCD2, WT1, WTIP, XAF1, XDH, XK, XKR4, XKR6, YPEL3, ZAR1, ZBP1, ZBTB8B, ZC3H12D, ZC3H7A, ZCCHC14, ZCCHC18, ZDBF2, ZDHHC1, ZDHHC22, ZEB2, ZFHX4, ZFP42, ZFP57, ZFP82, ZFPM2, ZFR2, ZIC1, ZIC4, ZIC5, ZIK1, ZNF132, ZNF135, ZNF154, ZNF160, ZNF177, ZNF182, ZNF205, ZNF215, ZNF217, ZNF229, ZNF232, ZNF254, ZNF257, ZNF275, ZNF280B, ZNF285, ZNF287, ZNF300, ZNF334, ZNF347, ZNF354C, ZNF365, ZNF382, ZNF385B, ZNF385D, ZNF415, ZNF418, ZNF43, ZNF431, ZNF449, ZNF454, ZNF470, ZNF471, ZNF486, ZNF492, ZNF502, ZNF506, ZNF518B, ZNF528, ZNF529, ZNF536, ZNF560, ZNF568, ZNF577, ZNF578, ZNF582, ZNF583, ZNF606, ZNF611, ZNF625, ZNF630, ZNF660, ZNF665, ZNF667, ZNF677, ZNF682, ZNF71, ZNF727, ZNF75D, ZNF772, ZNF773, ZNF793, ZNF804A, ZNF804B, ZNF808, ZNF81, ZNF814, ZNF829, ZNF83, ZNF85, ZNF879, ZNF880, ZNF883, ZNF91, ZNF98, ZSCAN1, ZSCAN12, ZSCAN18, ZSCAN23
